Paper: PMC9513155
Source: Rummagene, which extracts columns of genes from supplementary tables. Genes are given as human symbols even where the study used another organism, and not in the table's order.

Column: Data_Sheet_1.xlsx-Table3_DE_AGO2-binding_circ-symbol
Caption: the Declaration of Helsinki. The basic information of all the patients is detailed in **Supplementary Table S1**  Click here for additional data file
Genes (180): FBXW4, MAML2, NCAPG, UBAC2, FNDC3B, IFI30, ARPC1B, EEPD1, WDFY1, TXNDC11, INO80, GMIP, SLMAP, CEMIP2, TFDP2, CDK14, TRPM7, FN1, PCMT1, MBOAT2, MEIS1, TGFB1, ARHGAP29, RNF19A, PDE4D, USP32, SOX13, CUL3, RAB23, VPS13A, GNB4, NEDD1, FKBP9, PLTP, RNF38, ABHD17B, CCDC7, AURKA, VPS13D, MDM2, AP3B1, CEP70, MIB1, NAB1, SENP1, APPL1, CYP2U1, TUT4, SVIL, FAM193B, DDX50, RAD54L2, TBC1D23, GNAI2, RNF216, NCAPG2, GGA3, RBFOX2, LCK, YAP1, AFAP1, EIF4G3, VCAN, XRCC5, COP1, MYO1E, FARP2, CCZ1B, EVI5, TPST1, VMP1, RBM23, PTPN14, SPIDR, GPLD1, ARHGEF12, RAD23B, PALS1, EHBP1, ZRANB1, ARHGAP32, GPI, ABL2, LIFR, SFMBT2, UBA2, UBAP2, R3HCC1L, EMB, RPS5, HIF1A, BARD1, NT5C2, NAXD, UBA52, KCNK2, EXOSC1, ADGRA3, ATXN10, CPT1A, AKT3, MID2, MACROH2A1, PLEKHA2, ENGASE, ME1, IQGAP1, TTC3, PUM2, SLC25A16, RAB6A, ESYT2, IFI6, ABR, DEK, RALGAPA1, ZNF680, CCAR1, SUZ12, USP34, PHF20, CAST, SOBP, FGD4, ZNF532, CHD1L, GUCY1A2, RUNX1, MIGA1, CFLAR, ASAP1, ATRNL1, SNX25, URI1, TNS3, MAP4K3, MCU, ECPAS, AGPS, ACTR8, RAVER2, CEP350, PAPOLA, PDLIM5, LDB2, ANO5, RELB, ZFX, POLE2, HOOK3, LRBA, RAB18, PSD3, WDR41, EPSTI1, FCHSD2, LBR, RERE, VPS13C, ATG7, PFKFB4, LPAR3, TACC1, CNKSR3, ADGRL3, RPA1, SENP6, PTP4A2, ZBTB46, MTA3, FAM13B, RAPGEF1, TRAM1, SOAT1, SLC30A7, ITPRID2, PANK3, RNF13, NPEPPS, FBXL17
